Gene lists read by software from the paper's tables and supplementary files (Rummagene). Names were converted to human gene symbols, whatever the organism studied; row order is not kept.

Genes (9): ATXN7 FXN ATN1 HTT DMPK ATXN3 TBP CACNA1A ATXN2
Column: 44342_2024_Article_25.nxml-Table_1-Gene

Paper: PMC11468364
